Source: Rummagene, which extracts columns of genes from supplementary tables. Genes are given as human symbols even where the study used another organism, and not in the table's order.

Genes (15): OPRM1 CRP IL10 DPYD IL6R TLR2 TLR4 TGFB1 TNF IL1B BDNF IL2 MYD88 CASP5 IL6
Column: 280_2023_4538_MOESM1_ESM.docx-2-Gene
Caption: Supplementary file1 (DOCX 39 KB)

Paper: PMC10191967
